Gene lists read by software from the paper's tables and supplementary files (Rummagene). Names were converted to human gene symbols, whatever the organism studied; row order is not kept.

Genes (997): A2M, ABCB4, ABL1, ACKR2, ACKR3, ACP1, ACSL5, ACTL6A, ACTN4, ACVR1C, ACVRL1, ADAM10, ADCYAP1, ADCYAP1R1, ADM2, ADRA1A, ADRA1B, ADRA1D, ADRA2B, ADRB3, AGT, AGTR1, AHNAK, AHR, AIF1, AKR1B1, AKT1, AKT2, AKT3, ALDH1A2, ALK, ALOX12, ANGPT1, ANKRD1, ANLN, ANPEP, AP2A2, APAF1, APBB1, APBB2, APC, APOE, APP, APPL1, AR, AREG, ARHGDIA, ARID1A, ARID1B, ARID2, ARSA, ARTN, ASCL1, ATE1, ATF1, ATF2, ATF3, ATF4, ATF6B, ATF7, ATM, ATN1, ATP2A2, ATP7B, ATR, ATRX, AURKB, AXIN1, AZGP1, BAG1, BAG6, BCAR3, BCL11B, BCL2, BCL2L1, BCL2L12, BCL3, BCL6, BCOR, BDNF, BIRC5, BMP4, BMP6, BMP7, BNIP3L, BOP1, BRCA1, BRD2, BSG, BTG2, BTNL2, C1QA, C3AR1, C5, C5AR1, CALCR, CALR, CAMK2N2, CANX, CAPNS1, CARM1, CASP3, CBFA2T2, CBL, CBX1, CBX3, CBX4, CBX5, CCDC80, CCL11, CCL2, CCL5, CCN1, CCN2, CCN5, CCN6, CCNA2, CCNC, CCND1, CCND2, CCND3, CCNE1, CCNT1, CD28, CD44, CDC20, CDC25B, CDC27, CDC73, CDCA2, CDCA7L, CDH1, CDH13, CDH5, CDK1, CDK2, CDK2AP1, CDK4, CDK5, CDK5R2, CDK9, CDKN1A, CDKN1B, CDKN2A, CDKN2B, CDX1, CDX2, CEBPA, CEBPB, CELA1, CERS2, CFB, CFL1, CHADL, CHD4, CHD7, CHEK1, CHEK2, CHRM1, CHRM4, CHUK, CIITA, CINP, CIP2A, CISH, CKS1B, CKS2, CLCA2, CLCN5, CLDN7, CLOCK, CLTC, CNGA3, COL18A1, COL1A2, COL4A1, COLQ, COP1, COPS5, COPS8, CREB1, CREBBP, CREM, CRY1, CSF1, CSF1R, CSF2, CSF2RB, CSF3, CSNK2A1, CTBP2, CTCF, CTH, CTLA4, CTNNAL1, CTNNB1, CTNNBIP1, CTNND1, CTR9, CUL1, CUL3, CUL4A, CUL7, CXCR3, CYB5R4, CYP19A1, CYP1A1, CYP1A2, CYP1B1, CYP4A11, CYSLTR1, DAB2, DAB2IP, DACH1, DAPK3, DAXX, DCAF1, DCLK1, DCN, DDR1, DDX17, DDX5, DEF6, DESI2, DGCR8, DGKE, DIABLO, DICER1, DIO2, DIO3, DKK1, DLK1, DMBT1, DMRT1, DNAJB4, DNAJB6, DNAJC3, DNM2, DNMT1, DNMT3A, DNMT3B, DPY30, DSP, DTX1, DUSP1, DYNLL1, DYRK1A, E2F1, E2F2, E2F3, E2F4, E2F5, E2F6, E2F7, E2F8, EBF1, EBI3, ECT2, EDN1, EDN3, EDNRA, EFNA1, EFNA2, EFNA3, EFNA4, EFNA5, EGF, EGFR, EGR1, EGR2, EGR3, EGR4, EHMT2, EIF2AK2, EIF2B1, EIF3E, EIF4E, EIF4EBP1, EIF4G2, ELK1, ELK4, ELL, ELMO1, ELOA, ELOVL5, ENG, EOMES, EP300, EP400, EPAS1, EPCAM, EPHB4, EPO, ERBB2, ERBB3, ERBB4, ERG, ERN1, ESR1, ESR2, ESRRG, ETS1, ETS2, ETV1, ETV5, ETV6, EXOC7, EZR, F2, F2R, F2RL1, F3, F7, FADD, FAM3B, FANCC, FAS, FASN, FBXW7, FFAR3, FGF1, FGF10, FGF2, FGF4, FGF8, FGFR1, FGFR2, FGFR3, FGFR4, FLOT1, FLT1, FMR1, FN1, FOS, FOSL1, FOXC2, FOXH1, FOXL2, FOXM1, FOXO1, FOXO3, FOXO4, FOXP3, FREM1, FREM2, FYN, FZR1, GAB2, GADD45G, GATA1, GATA3, GCLC, GDF2, GDNF, GFI1, GHRL, GJA1, GLDN, GLI1, GLI2, GLI3, GLIS2, GMNN, GNA15, GNAS, GNL2, GNRH1, GPD1, GPER1, GPI, GPNMB, GPR17, GPR37, GPR37L1, GPS2, GRB10, GRN, GRP, GRPR, GSK3B, GSX2, GTF2I, H1-6, HAND1, HAO1, HBEGF, HBP1, HDAC1, HDAC3, HDAC4, HDAC6, HDAC7, HDAC9, HDGF, HEXIM1, HGF, HGS, HHEX, HIC1, HIF1A, HIPK2, HLX, HMGA1, HMOX1, HNF1B, HNF4A, HNRNPA2B1, HOXA13, HOXA7, HOXB4, HOXD3, HRAS, HSPA5, HSPA9, HSPB6, HSPB8, HTATIP2, HTT, HUWE1, ICAM1, ICMT, ID1, ID2, ID3, ID4, IDH2, IFNA4, IFNB1, IFNG, IGF2, IGF2R, IGFBP5, IHH, IKBKB, IKBKG, IKZF1, IL10RA, IL12B, IL15, IL17A, IL1A, IL1B, IL2, IL21, IL24, IL2RG, IL4, IL5, IL6, ILK, INHA, INS, INSR, IRAK4, IRF1, IRF2, IRF3, IRF4, IRF7, IRF8, IRS1, ISL1, ITGA5, ITGA6, ITGA9, ITGAV, ITGB1, ITGB1BP1, ITGB3, ITGB8, ITK, JAG1, JAK1, JAK2, JAK3, JDP2, JUN, JUNB, KAT2A, KCTD11, KDM1A, KDM5B, KDM6B, KDM8, KIT, KITLG, KLF1, KLF10, KLF2, KLF3, KLF4, KLF5, KLF6, KLF9, KLHL2, KLK4, KMT2A, KRAS, KRIT1, LAMA2, LAMC1, LAPTM4B, LCN2, LCOR, LDB1, LDLR, LEF1, LIN28A, LIPE, LMNA, LMNB1, LMO2, LNX2, LOXL2, LRAT, LRP6, LTBP4, LUM, MACROH2A1, MAP1S, MAP2K1, MAP2K4, MAP2K6, MAP3K1, MAP3K3, MAP3K5, MAP3K8, MAPK1, MAPK11, MAPK12, MAPK13, MAPK14, MAPK15, MAPK3, MAPK7, MAPK8, MAPKAPK3, MAPT, MAX, MBD2, MBD3, MCF2, MDK, MED1, MEF2A, MEF2D, MEMO1, MEN1, MEOX2, MET, MFSD2A, MGAT3, MIA, MIF, MITF, MKNK1, MMP1, MMP14, MMP2, MMP9, MNT, MRTFA, MSC, MSI1, MST1R, MSX1, MSX2, MTA3, MTBP, MTDH, MTOR, MTPN, MXI1, MYB, MYBL2, MYC, MYLIP, MYOC, MYOD1, NANOG, NASP, NCOA3, NCOA4, NCOR2, NDRG1, NDUFA13, NDUFAF3, NEDD9, NELFA, NEUROD1, NEUROG3, NFAT5, NFATC1, NFATC2, NFIL3, NFKB1, NFKBIA, NFYA, NFYB, NFYC, NGF, NGFR, NHERF2, NKX2-1, NKX2-3, NKX3-1, NMB, NOTCH1, NOTCH3, NOTCH4, NQO1, NQO2, NR1I3, NR3C1, NR3C2, NRAS, NRCAM, NREP, NRXN1, NSD2, NTRK1, NTRK2, NUDT2, NUPR1, OGA, OGT, OLA1, OLR1, OPRK1, OSGIN1, OSM, OTUD7B, PAK1, PARK7, PARP1, PARP9, PAX2, PAX3, PAX5, PAX7, PAX8, PCGF1, PCGF2, PCYT1A, PDGFC, PDGFRA, PDLIM1, PDLIM2, PDPK1, PDX1, PDYN, PEA15, PELP1, PER1, PGF, PGR, PHF21A, PIAS2, PIK3CA, PIK3CD, PIK3R1, PIM1, PIN1, PITX2, PIWIL2, PIWIL4, PLAC8, PLAG1, PLAU, PLCD1, PLK1, PLP2, PMEPA1, POLR2A, POR, POU2F1, POU4F1, POU5F1, PPARG, PPARGC1B, PPM1A, PPM1D, PPP1CA, PPP1R13L, PPP1R15A, PPP2R2A, PPP2R2C, PPP2R5B, PPP3CB, PPRC1, PRDM1, PRDM16, PRDX2, PRKAA1, PRKAA2, PRKCA, PRKCB, PRKCD, PRKCE, PRKG1, PRKN, PRL, PRNP, PROK2, PROX1, PSEN1, PSMC5, PSMD10, PTAFR, PTCH1, PTEN, PTGER2, PTGER4, PTGS2, PTH, PTH1R, PTHLH, PTK2, PTPMT1, PTPN23, PTPN6, PTPRG, PTPRJ, PTPRR, PTX3, PURA, RAB7A, RABL6, RAC1, RAC2, RAC3, RACK1, RAE1, RAF1, RALA, RALB, RAMP3, RANBP9, RAP1GAP, RARA, RASSF1, RB1, RB1CC1, RBCK1, RBL1, RBL2, RBPJ, RBX1, RCE1, RECK, REL, RELA, REST, RETN, RFX1, RFX3, RHO, RHOA, RING1, RLIM, RNASEH2A, RND3, RNF187, RNF2, RNF31, ROCK2, ROR1, ROR2, RORC, RRM2B, RRP1B, RUNX1, RUNX2, RUVBL1, RUVBL2, RXFP2, RXRA, S100A8, S100A9, S100B, S1PR2, SAA1, SAMSN1, SASH1, SATB1, SAV1, SCARB1, SCD, SCUBE3, SDC2, SELPLG, SENP7, SERPINB2, SERPINB7, SERPINE1, SERPINF1, SETD2, SFN, SFRP1, SFRP4, SFTPA1, SGK1, SH3BP2, SH3TC2, SHC1, SHH, SHOX, SIGMAR1, SIN3A, SIN3B, SIRT1, SIRT2, SKI, SKP2, SLC13A1, SLC16A2, SLC25A13, SLC29A1, SLC9A3, SMAD1, SMAD3, SMAD4, SMAD7, SMARCA2, SMARCA4, SMARCB1, SMARCD3, SMO, SMOC2, SNAI1, SNAI2, SNCA, SOCS1, SOCS3, SOD2, SOX1, SOX10, SOX11, SOX17, SOX2, SOX3, SOX4, SOX5, SOX9, SP1, SP2, SP3, SP4, SP6, SPARC, SPDEF, SPI1, SPINT1, SPP1, SPRY2, SPTAN1, SPTBN4, SRC, SRF, SRSF1, SRSF2, SRSF3, SSRP1, SSTR2, ST6GALNAC1, ST8SIA1, STAT1, STAT3, STAT4, STAT5A, STAT5B, STAT6, STC1, STK11, STK3, SULT2B1, SUPT16H, SYK, SYNJ2BP, SYNM, SYVN1, TAB1, TAF4, TAF4B, TAL1, TASP1, TBX2, TBXT, TCF3, TCF4, TCF7L1, TCF7L2, TEAD4, TERT, TEX11, TF, TFAP2A, TFAP2C, TFAP4, TFDP1, TFF2, TFRC, TGFA, TGFB1, TGFB1I1, TGFB2, TGFB3, TGFBR1, TGFBR2, TGM2, THPO, THRAP3, THRB, TIAM1, TICAM2, TIMP1, TIMP3, TIMP4, TJP1, TLR3, TLR9, TNF, TNFRSF1A, TNFSF11, TNFSF13, TNFSF13B, TOB1, TOPBP1, TOPORS, TOR1A, TOX, TP53, TP63, TP73, TRAF2, TREM1, TRH, TRIB3, TRIM24, TRIM29, TRPC1, TSC1, TSC2, TSC22D3, TSN, TWIST1, TWIST2, TXNIP, U2AF2, UBE2I, UBE2V1, UBQLN1, UCHL1, UCN2, UCP1, UPF1, UPF2, USE1, USP22, VAV1, VCAN, VDR, VEGFA, VEGFD, VHL, VSNL1, VSX2, VTN, WDR5, WNK4, WNT1, WNT2, WNT3A, WNT4, WNT7A, WT1, WTAP, WWOX, XDH, XIAP, XPO1, YAP1, YBX1, YBX3, YWHAB, YY1, ZBED6, ZBTB16, ZBTB17, ZEB2, ZFP36, ZFP36L2, ZIC2, ZMPSTE24, ZNF217, ZNF652, ZYX
Column: 41467_2022_30130_MOESM8_ESM.xlsx-IPA_Upstream_regulator-2000-2018_QIAGEN_All_rights_reserved
Caption: homoeostatic Aundiff indicated positive regulators of the regenerative state (Fig. 6a and Supplementary Data **5**)  Supplementary Dataset 5

Paper: PMC9076627
